Paper: PMC13783613
Gene lists read by software from the paper's tables and supplementary files (Rummagene). Names were converted to human gene symbols, whatever the organism studied; row order is not kept.

Column: 12964_2026_3166_MOESM1_ESM.docx-0-Gene
Genes (9): LRIG1, PLIN2, GAPDH, YAP1, CCN1, AWAT2, VCL, CCN2, KRT14
